Gene lists read by software from the paper's tables and supplementary files (Rummagene). Names were converted to human gene symbols, whatever the organism studied; row order is not kept.

Genes (140): WFDC2, GSTK1, IL1B, FST, TP53, SLC7A11, TNF, NFKB1, ANXA10, IFNA1, IL11, PPARG, HPGD, AQP5, SLC1A5, CEBPB, RB1, ERBB2, BHLHA15, SMAD3, PNPLA4, IL6, SHH, CX3CR1, SOCS3, DCLK1, LEP, MUC1, MUC2, CDX2, AHR, TGFA, PSEN2, ITGB1, PTGS2, MMP9, CEBPA, IL33R, TACSTD2, MMP7, MAPK1, IL33, TP63, JUN, TFF1, CTNNA3, RHEB, RETNLB, CD68, TFF2, IFRD1, CDH1, CCN1, MYH9, CD44, PTGS1, PIEZO1, TFF3, PSPN, MUC13, GKN1, CEACAM5, H3C1, CA9, PTEN, MUC5AC, VWF, CCND1, LRIG1, KRT20, SCARB1, MCM2, KRAS, RAB27A, SPDEF, TGFB1, F2R, PDX1, CDKN1A, FCGBP, MUC6, OGT, EGFR, ITGB7, EGF, CDH17, SMAD4, HNF1A, SERPINB5, GKN2, SP3, LINGO2, IL1A, PGR, CFTR, HIF1A, F2, IL13, BMI1, SFTPD, CES2, GLI1, MIB1, CTNNB1, STAT3, VEGFA, SERPINA1, MYC, DMBT1, MET, RUNX3, KRT19, ESR1, MAPK3, GNAS, AQP3, CLDN18, H2AX, AQP4, PTMA, IL27, APC, ITGA2, PSMD1, SOX2, DLAT, LGR5, PIK3CB, FABP1, GATA6, POU5F1, PTPN11, HDAC9, IL10, KLF4, FRZB, VIL1, CLU, MUC4, IFNG
Column: Table_2.xlsx-Sheet1-gene_name
Caption: all associated genes in literature, based on which 147 associated gene keywords were identified. **Supplementary File S2**  Click here for additional data file

Paper: PMC9912936
